Source: Rummagene, which extracts columns of genes from supplementary tables. Genes are given as human symbols even where the study used another organism, and not in the table's order.

Genes (6): RPS28, RPS29, HTR1E, RPS27, FAU, RPS26
Column: mmc1.pdf-1-S33

Genes (5): RPS20, RPS19, RPS23, RPS21, RPS24
Column: mmc1.pdf-2-S25

Paper: PMC12799406
